Paper: PMC7131892 (part 31 of 222)
Gene lists read by software from the paper's tables and supplementary files (Rummagene). Names were converted to human gene symbols, whatever the organism studied; row order is not kept.

Column: NIHMS1554664-supplement-Sup_DataSet_5.xlsx-GO_MDD-Unnamed_339
Caption: top of the list by performing an incremental enrichment analysis (Methods, see Supplementary Data 4–**5**)  Supplementary Data 5 Gene ontologies of brain disorder risk genes based on cMAGMA
Genes (6): GFM1, MAPKAPK2, NPAP1, PRKCD, PTPN14, SH2B2

Column: NIHMS1554664-supplement-Sup_DataSet_5.xlsx-GO_MDD-Unnamed_340
Caption: top of the list by performing an incremental enrichment analysis (Methods, see Supplementary Data 4–**5**)  Supplementary Data 5 Gene ontologies of brain disorder risk genes based on cMAGMA
Genes (6): ADCY9, BTD, KCNJ11, LSM6, PDE3B, RPL9

Column: NIHMS1554664-supplement-Sup_DataSet_5.xlsx-GO_MDD-Unnamed_341
Caption: top of the list by performing an incremental enrichment analysis (Methods, see Supplementary Data 4–**5**)  Supplementary Data 5 Gene ontologies of brain disorder risk genes based on cMAGMA
Genes (6): CASP3, CDK1, DNASE1L3, P2RX2, SELENON, SH2D6

Column: NIHMS1554664-supplement-Sup_DataSet_5.xlsx-GO_MDD-Unnamed_342
Caption: top of the list by performing an incremental enrichment analysis (Methods, see Supplementary Data 4–**5**)  Supplementary Data 5 Gene ontologies of brain disorder risk genes based on cMAGMA
Genes (6): GJA1, NLRP3, NUDT9, TENT2, ZC3H12A, ZNF383

Column: NIHMS1554664-supplement-Sup_DataSet_5.xlsx-GO_MDD-Unnamed_343
Caption: top of the list by performing an incremental enrichment analysis (Methods, see Supplementary Data 4–**5**)  Supplementary Data 5 Gene ontologies of brain disorder risk genes based on cMAGMA
Genes (6): CAPN2, PRKCD, RPS14, TMEM120B, TRMT61B, UTRN

Column: NIHMS1554664-supplement-Sup_DataSet_5.xlsx-GO_MDD-Unnamed_344
Caption: top of the list by performing an incremental enrichment analysis (Methods, see Supplementary Data 4–**5**)  Supplementary Data 5 Gene ontologies of brain disorder risk genes based on cMAGMA
Genes (6): GABRB1, LSM6, MRPL36, PGAM2, PTPRK, TMEM201

Column: NIHMS1554664-supplement-Sup_DataSet_5.xlsx-GO_MDD-Unnamed_345
Caption: top of the list by performing an incremental enrichment analysis (Methods, see Supplementary Data 4–**5**)  Supplementary Data 5 Gene ontologies of brain disorder risk genes based on cMAGMA
Genes (6): BANK1, CASP3, ETFDH, JPT1, PRKCI, YWHAZ

Column: NIHMS1554664-supplement-Sup_DataSet_5.xlsx-GO_MDD-Unnamed_346
Caption: top of the list by performing an incremental enrichment analysis (Methods, see Supplementary Data 4–**5**)  Supplementary Data 5 Gene ontologies of brain disorder risk genes based on cMAGMA
Genes (6): BCL2L1, BCL2L11, FBP1, NEMP2, NKX6-1, TENT2

Column: NIHMS1554664-supplement-Sup_DataSet_5.xlsx-GO_MDD-Unnamed_347
Caption: top of the list by performing an incremental enrichment analysis (Methods, see Supplementary Data 4–**5**)  Supplementary Data 5 Gene ontologies of brain disorder risk genes based on cMAGMA
Genes (6): KLF15, MRM3, POM121, PTPRR, RPS14, VCP

Column: NIHMS1554664-supplement-Sup_DataSet_5.xlsx-GO_MDD-Unnamed_348
Caption: top of the list by performing an incremental enrichment analysis (Methods, see Supplementary Data 4–**5**)  Supplementary Data 5 Gene ontologies of brain disorder risk genes based on cMAGMA
Genes (6): CD8A, LDHAL6B, PGAM2, PGM2L1, PIK3R4, PRKCD

Column: NIHMS1554664-supplement-Sup_DataSet_5.xlsx-GO_MDD-Unnamed_349
Caption: top of the list by performing an incremental enrichment analysis (Methods, see Supplementary Data 4–**5**)  Supplementary Data 5 Gene ontologies of brain disorder risk genes based on cMAGMA
Genes (6): IPO4, OTOP1, PRPF18, QARS1, THY1, YWHAZ

Column: NIHMS1554664-supplement-Sup_DataSet_5.xlsx-GO_MDD-Unnamed_350
Caption: top of the list by performing an incremental enrichment analysis (Methods, see Supplementary Data 4–**5**)  Supplementary Data 5 Gene ontologies of brain disorder risk genes based on cMAGMA
Genes (6): ANGPT1, CAMP, FBP1, METTL3, MYO6, TEFM

Column: NIHMS1554664-supplement-Sup_DataSet_5.xlsx-GO_MDD-Unnamed_351
Caption: top of the list by performing an incremental enrichment analysis (Methods, see Supplementary Data 4–**5**)  Supplementary Data 5 Gene ontologies of brain disorder risk genes based on cMAGMA
Genes (6): CASP3, KPNA5, MRPL13, RPL27A, TTN, VCP

Column: NIHMS1554664-supplement-Sup_DataSet_5.xlsx-GO_MDD-Unnamed_352
Caption: top of the list by performing an incremental enrichment analysis (Methods, see Supplementary Data 4–**5**)  Supplementary Data 5 Gene ontologies of brain disorder risk genes based on cMAGMA
Genes (6): ANXA4, HCN1, PATL1, PGM2L1, PPEF2, SUCLG2

Column: NIHMS1554664-supplement-Sup_DataSet_5.xlsx-GO_MDD-Unnamed_353
Caption: top of the list by performing an incremental enrichment analysis (Methods, see Supplementary Data 4–**5**)  Supplementary Data 5 Gene ontologies of brain disorder risk genes based on cMAGMA
Genes (6): AGXT, COL1A2, EEF1A1, IGF2R, PRPF18, YWHAB

Column: NIHMS1554664-supplement-Sup_DataSet_5.xlsx-GO_MDD-Unnamed_354
Caption: top of the list by performing an incremental enrichment analysis (Methods, see Supplementary Data 4–**5**)  Supplementary Data 5 Gene ontologies of brain disorder risk genes based on cMAGMA
Genes (6): ADCY1, CHCHD1, DIS3L, METTL3, MYO1C, NRG1

Column: NIHMS1554664-supplement-Sup_DataSet_5.xlsx-GO_MDD-Unnamed_355
Caption: top of the list by performing an incremental enrichment analysis (Methods, see Supplementary Data 4–**5**)  Supplementary Data 5 Gene ontologies of brain disorder risk genes based on cMAGMA
Genes (6): APPL1, ENDOG, MRPL52, RPL27A, S100A6, SPIDR

Column: NIHMS1554664-supplement-Sup_DataSet_5.xlsx-GO_MDD-Unnamed_356
Caption: top of the list by performing an incremental enrichment analysis (Methods, see Supplementary Data 4–**5**)  Supplementary Data 5 Gene ontologies of brain disorder risk genes based on cMAGMA
Genes (6): BRAF, GPER1, IPO9, PATL1, PDP2, SMG8

Column: NIHMS1554664-supplement-Sup_DataSet_5.xlsx-GO_MDD-Unnamed_357
Caption: top of the list by performing an incremental enrichment analysis (Methods, see Supplementary Data 4–**5**)  Supplementary Data 5 Gene ontologies of brain disorder risk genes based on cMAGMA
Genes (6): ACSM6, CDK5, FAM169A, RPL13, SKI, YWHAB

Column: NIHMS1554664-supplement-Sup_DataSet_5.xlsx-GO_MDD-Unnamed_358
Caption: top of the list by performing an incremental enrichment analysis (Methods, see Supplementary Data 4–**5**)  Supplementary Data 5 Gene ontologies of brain disorder risk genes based on cMAGMA
Genes (6): DIS3L, DNASE1L2, DUSP2, GRK5, MRPL57, PRKACG

Column: NIHMS1554664-supplement-Sup_DataSet_5.xlsx-GO_MDD-Unnamed_359
Caption: top of the list by performing an incremental enrichment analysis (Methods, see Supplementary Data 4–**5**)  Supplementary Data 5 Gene ontologies of brain disorder risk genes based on cMAGMA
Genes (6): ENDOG, NCK1, NOS1AP, PC, POLR2G, TSHR

Column: NIHMS1554664-supplement-Sup_DataSet_5.xlsx-GO_MDD-Unnamed_360
Caption: top of the list by performing an incremental enrichment analysis (Methods, see Supplementary Data 4–**5**)  Supplementary Data 5 Gene ontologies of brain disorder risk genes based on cMAGMA
Genes (6): CDC25C, ENTPD3, FOLR2, MACO1, SMG8, TRMT10C

Column: NIHMS1554664-supplement-Sup_DataSet_5.xlsx-GO_MDD-Unnamed_361
Caption: top of the list by performing an incremental enrichment analysis (Methods, see Supplementary Data 4–**5**)  Supplementary Data 5 Gene ontologies of brain disorder risk genes based on cMAGMA
Genes (6): DDIT4, DISP3, GJB2, MRPL11, PPP1R9A, RPL13

Column: NIHMS1554664-supplement-Sup_DataSet_5.xlsx-GO_MDD-Unnamed_362
Caption: top of the list by performing an incremental enrichment analysis (Methods, see Supplementary Data 4–**5**)  Supplementary Data 5 Gene ontologies of brain disorder risk genes based on cMAGMA
Genes (6): DNASE1L2, FEN1, PDE12, RANBP17, TSC1, USF1

Column: NIHMS1554664-supplement-Sup_DataSet_5.xlsx-GO_MDD-Unnamed_363
Caption: top of the list by performing an incremental enrichment analysis (Methods, see Supplementary Data 4–**5**)  Supplementary Data 5 Gene ontologies of brain disorder risk genes based on cMAGMA
Genes (6): CA5A, CASP7, DCTN1, GDNF, PINK1, POLR2G

Column: NIHMS1554664-supplement-Sup_DataSet_5.xlsx-GO_MDD-Unnamed_364
Caption: top of the list by performing an incremental enrichment analysis (Methods, see Supplementary Data 4–**5**)  Supplementary Data 5 Gene ontologies of brain disorder risk genes based on cMAGMA
Genes (6): AXIN2, CNEP1R1, ENTPD3, IFNAR2, MRPS22, VWA2

Column: NIHMS1554664-supplement-Sup_DataSet_5.xlsx-GO_MDD-Unnamed_365
Caption: top of the list by performing an incremental enrichment analysis (Methods, see Supplementary Data 4–**5**)  Supplementary Data 5 Gene ontologies of brain disorder risk genes based on cMAGMA
Genes (6): DDIT4, NUP62, PCCA, SERPINA12, SV2A, TET2

Column: NIHMS1554664-supplement-Sup_DataSet_5.xlsx-GO_MDD-Unnamed_366
Caption: top of the list by performing an incremental enrichment analysis (Methods, see Supplementary Data 4–**5**)  Supplementary Data 5 Gene ontologies of brain disorder risk genes based on cMAGMA
Genes (6): ADIPOR1, FEN1, GABRB3, LTC4S, MAPDA, PHYKPL

Column: NIHMS1554664-supplement-Sup_DataSet_5.xlsx-GO_MDD-Unnamed_367
Caption: top of the list by performing an incremental enrichment analysis (Methods, see Supplementary Data 4–**5**)  Supplementary Data 5 Gene ontologies of brain disorder risk genes based on cMAGMA
Genes (6): ACE, GDNF, LIPT2, STXBP4, TREX1, UPF3A

Column: NIHMS1554664-supplement-Sup_DataSet_5.xlsx-GO_MDD-Unnamed_368
Caption: top of the list by performing an incremental enrichment analysis (Methods, see Supplementary Data 4–**5**)  Supplementary Data 5 Gene ontologies of brain disorder risk genes based on cMAGMA
Genes (6): AXIN2, CALM3, DNASE1, MRPL48, PRKCB, RNASE2

Column: NIHMS1554664-supplement-Sup_DataSet_5.xlsx-GO_MDD-Unnamed_369
Caption: top of the list by performing an incremental enrichment analysis (Methods, see Supplementary Data 4–**5**)  Supplementary Data 5 Gene ontologies of brain disorder risk genes based on cMAGMA
Genes (6): ACSF3, CPNE1, ITGB2, NDEL1, RNASE3, TET2

Column: NIHMS1554664-supplement-Sup_DataSet_5.xlsx-GO_MDD-Unnamed_370
Caption: top of the list by performing an incremental enrichment analysis (Methods, see Supplementary Data 4–**5**)  Supplementary Data 5 Gene ontologies of brain disorder risk genes based on cMAGMA
Genes (6): BRSK1, CPTP, HINT1, HSP90B1, MAPDA, TYMS

Column: NIHMS1554664-supplement-Sup_DataSet_5.xlsx-GO_MDD-Unnamed_371
Caption: top of the list by performing an incremental enrichment analysis (Methods, see Supplementary Data 4–**5**)  Supplementary Data 5 Gene ontologies of brain disorder risk genes based on cMAGMA
Genes (6): AQP1, DFFB, FCRL3, MARS1, PUS1, UPF3A

Column: NIHMS1554664-supplement-Sup_DataSet_5.xlsx-GO_MDD-Unnamed_372
Caption: top of the list by performing an incremental enrichment analysis (Methods, see Supplementary Data 4–**5**)  Supplementary Data 5 Gene ontologies of brain disorder risk genes based on cMAGMA
Genes (6): ADPRM, CRK, GLDC, RNASE2, SH2B2, TERB1

Column: NIHMS1554664-supplement-Sup_DataSet_5.xlsx-GO_MDD-Unnamed_373
Caption: top of the list by performing an incremental enrichment analysis (Methods, see Supplementary Data 4–**5**)  Supplementary Data 5 Gene ontologies of brain disorder risk genes based on cMAGMA
Genes (6): EIF5AL1, ERBB4, NOD2, PYM1, RNASE3, SQSTM1

Column: NIHMS1554664-supplement-Sup_DataSet_5.xlsx-GO_MDD-Unnamed_374
Caption: top of the list by performing an incremental enrichment analysis (Methods, see Supplementary Data 4–**5**)  Supplementary Data 5 Gene ontologies of brain disorder risk genes based on cMAGMA
Genes (6): HINT1, IGF2, MAML1, NSUN3, NUDT9, POLR2M

Column: NIHMS1554664-supplement-Sup_DataSet_5.xlsx-GO_MDD-Unnamed_375
Caption: top of the list by performing an incremental enrichment analysis (Methods, see Supplementary Data 4–**5**)  Supplementary Data 5 Gene ontologies of brain disorder risk genes based on cMAGMA
Genes (6): DFFB, DHFR2, PFKFB3, RAB8A, SRSF2, ZNF224

Column: NIHMS1554664-supplement-Sup_DataSet_5.xlsx-GO_MDD-Unnamed_376
Caption: top of the list by performing an incremental enrichment analysis (Methods, see Supplementary Data 4–**5**)  Supplementary Data 5 Gene ontologies of brain disorder risk genes based on cMAGMA
Genes (6): ADPRM, CALR3, DBF4B, GPD1, LSM3, TUFM

Column: NIHMS1554664-supplement-Sup_DataSet_5.xlsx-GO_MDD-Unnamed_377
Caption: top of the list by performing an incremental enrichment analysis (Methods, see Supplementary Data 4–**5**)  Supplementary Data 5 Gene ontologies of brain disorder risk genes based on cMAGMA
Genes (5): CTNNB1, GADD45GIP1, PGK2, PYM1, RACGAP1

Column: NIHMS1554664-supplement-Sup_DataSet_5.xlsx-GO_MDD-Unnamed_378
Caption: top of the list by performing an incremental enrichment analysis (Methods, see Supplementary Data 4–**5**)  Supplementary Data 5 Gene ontologies of brain disorder risk genes based on cMAGMA
Genes (5): FAHD1, KYAT1, LMBRD1, NUDT9, TPCN2

Column: NIHMS1554664-supplement-Sup_DataSet_5.xlsx-GO_MDD-Unnamed_379
Caption: top of the list by performing an incremental enrichment analysis (Methods, see Supplementary Data 4–**5**)  Supplementary Data 5 Gene ontologies of brain disorder risk genes based on cMAGMA
Genes (5): CAMK2N1, D2HGDH, INSR, PFKFB3, RAB31

Column: NIHMS1554664-supplement-Sup_DataSet_5.xlsx-GO_MDD-Unnamed_380
Caption: top of the list by performing an incremental enrichment analysis (Methods, see Supplementary Data 4–**5**)  Supplementary Data 5 Gene ontologies of brain disorder risk genes based on cMAGMA
Genes (5): COL3A1, EXOSC1, LSM3, MAPKAPK2, MRPL14

Column: NIHMS1554664-supplement-Sup_DataSet_5.xlsx-GO_MDD-Unnamed_381
Caption: top of the list by performing an incremental enrichment analysis (Methods, see Supplementary Data 4–**5**)  Supplementary Data 5 Gene ontologies of brain disorder risk genes based on cMAGMA
Genes (5): AHCYL1, DHTKD1, DUSP19, PGAM1, PGK2

Column: NIHMS1554664-supplement-Sup_DataSet_5.xlsx-GO_MDD-Unnamed_382
Caption: top of the list by performing an incremental enrichment analysis (Methods, see Supplementary Data 4–**5**)  Supplementary Data 5 Gene ontologies of brain disorder risk genes based on cMAGMA
Genes (5): ENHO, FTMT, KYAT1, PDE7B, PDLIM5

Column: NIHMS1554664-supplement-Sup_DataSet_5.xlsx-GO_MDD-Unnamed_383
Caption: top of the list by performing an incremental enrichment analysis (Methods, see Supplementary Data 4–**5**)  Supplementary Data 5 Gene ontologies of brain disorder risk genes based on cMAGMA
Genes (5): CCNYL1, EXOSC10, GRM5, IBA57, INSR

Column: NIHMS1554664-supplement-Sup_DataSet_5.xlsx-GO_MDD-Unnamed_384
Caption: top of the list by performing an incremental enrichment analysis (Methods, see Supplementary Data 4–**5**)  Supplementary Data 5 Gene ontologies of brain disorder risk genes based on cMAGMA
Genes (5): EXOSC1, FZD5, IRS1, MRPS11, RPS21

Column: NIHMS1554664-supplement-Sup_DataSet_5.xlsx-GO_MDD-Unnamed_385
Caption: top of the list by performing an incremental enrichment analysis (Methods, see Supplementary Data 4–**5**)  Supplementary Data 5 Gene ontologies of brain disorder risk genes based on cMAGMA
Genes (5): ATP1A1, IDH2, PCSK9, PGAM1, RPS7

Column: NIHMS1554664-supplement-Sup_DataSet_5.xlsx-GO_MDD-Unnamed_386
Caption: top of the list by performing an incremental enrichment analysis (Methods, see Supplementary Data 4–**5**)  Supplementary Data 5 Gene ontologies of brain disorder risk genes based on cMAGMA
Genes (5): ADRB2, MRPS16, PDE7B, RNASEH1, TGFBR2

Column: NIHMS1554664-supplement-Sup_DataSet_5.xlsx-GO_MDD-Unnamed_387
Caption: top of the list by performing an incremental enrichment analysis (Methods, see Supplementary Data 4–**5**)  Supplementary Data 5 Gene ontologies of brain disorder risk genes based on cMAGMA
Genes (5): EXOSC10, ISG20, P2RY12, SHMT2, TRAT1

Column: NIHMS1554664-supplement-Sup_DataSet_5.xlsx-GO_MDD-Unnamed_388
Caption: top of the list by performing an incremental enrichment analysis (Methods, see Supplementary Data 4–**5**)  Supplementary Data 5 Gene ontologies of brain disorder risk genes based on cMAGMA
Genes (5): CADPS, GLRX5, PAIP1, RPS21, SIN3A

Column: NIHMS1554664-supplement-Sup_DataSet_5.xlsx-GO_MDD-Unnamed_389
Caption: top of the list by performing an incremental enrichment analysis (Methods, see Supplementary Data 4–**5**)  Supplementary Data 5 Gene ontologies of brain disorder risk genes based on cMAGMA
Genes (5): CSDC2, DDX28, PTK2, RPS7, SPDYA

Column: NIHMS1554664-supplement-Sup_DataSet_5.xlsx-GO_MDD-Unnamed_390
Caption: top of the list by performing an incremental enrichment analysis (Methods, see Supplementary Data 4–**5**)  Supplementary Data 5 Gene ontologies of brain disorder risk genes based on cMAGMA
Genes (5): CAMK2N2, PDE3A, PTAFR, PYCR1, RNASEH1

Column: NIHMS1554664-supplement-Sup_DataSet_5.xlsx-GO_MDD-Unnamed_391
Caption: top of the list by performing an incremental enrichment analysis (Methods, see Supplementary Data 4–**5**)  Supplementary Data 5 Gene ontologies of brain disorder risk genes based on cMAGMA
Genes (5): ABAT, DRD5, ISG20, MUS81, PRKCD

Column: NIHMS1554664-supplement-Sup_DataSet_5.xlsx-GO_MDD-Unnamed_392
Caption: top of the list by performing an incremental enrichment analysis (Methods, see Supplementary Data 4–**5**)  Supplementary Data 5 Gene ontologies of brain disorder risk genes based on cMAGMA
Genes (5): CDC25A, DCP2, P2RY1, PAIP1, SMDT1

Column: NIHMS1554664-supplement-Sup_DataSet_5.xlsx-GO_MDD-Unnamed_393
Caption: top of the list by performing an incremental enrichment analysis (Methods, see Supplementary Data 4–**5**)  Supplementary Data 5 Gene ontologies of brain disorder risk genes based on cMAGMA
Genes (5): ACSM5, CSDC2, RICTOR, RPL38, WNT10B

Column: NIHMS1554664-supplement-Sup_DataSet_5.xlsx-GO_MDD-Unnamed_394
Caption: top of the list by performing an incremental enrichment analysis (Methods, see Supplementary Data 4–**5**)  Supplementary Data 5 Gene ontologies of brain disorder risk genes based on cMAGMA
Genes (5): IL31RA, MRPL54, PDE3A, RNASEH2C, YWHAG

Column: NIHMS1554664-supplement-Sup_DataSet_5.xlsx-GO_MDD-Unnamed_395
Caption: top of the list by performing an incremental enrichment analysis (Methods, see Supplementary Data 4–**5**)  Supplementary Data 5 Gene ontologies of brain disorder risk genes based on cMAGMA
Genes (5): ACSM2A, CDK5, MUS81, MYD88, SIK2

Column: NIHMS1554664-supplement-Sup_DataSet_5.xlsx-GO_MDD-Unnamed_396
Caption: top of the list by performing an incremental enrichment analysis (Methods, see Supplementary Data 4–**5**)  Supplementary Data 5 Gene ontologies of brain disorder risk genes based on cMAGMA
Genes (5): DCP2, NUDT4, PLA2G1B, TOP1MT, YWHAZ

Column: NIHMS1554664-supplement-Sup_DataSet_5.xlsx-GO_MDD-Unnamed_397
Caption: top of the list by performing an incremental enrichment analysis (Methods, see Supplementary Data 4–**5**)  Supplementary Data 5 Gene ontologies of brain disorder risk genes based on cMAGMA
Genes (5): CNP, PDGFD, RPL38, SYK, TXNRD2

Column: NIHMS1554664-supplement-Sup_DataSet_5.xlsx-GO_MDD-Unnamed_398
Caption: top of the list by performing an incremental enrichment analysis (Methods, see Supplementary Data 4–**5**)  Supplementary Data 5 Gene ontologies of brain disorder risk genes based on cMAGMA
Genes (5): DACT1, FPR2, MRPL30, RNASEH2C, RPL4

Column: NIHMS1554664-supplement-Sup_DataSet_5.xlsx-GO_MDD-Unnamed_399
Caption: top of the list by performing an incremental enrichment analysis (Methods, see Supplementary Data 4–**5**)  Supplementary Data 5 Gene ontologies of brain disorder risk genes based on cMAGMA
Genes (5): ANGEL2, INSR, MRPL40, MYD88, PRDX3

Column: NIHMS1554664-supplement-Sup_DataSet_5.xlsx-GO_MDD-Unnamed_400
Caption: top of the list by performing an incremental enrichment analysis (Methods, see Supplementary Data 4–**5**)  Supplementary Data 5 Gene ontologies of brain disorder risk genes based on cMAGMA
Genes (5): ANKRD2, ASPNAT, ATP6V0E2, NUDT4, RPL15

Column: NIHMS1554664-supplement-Sup_DataSet_5.xlsx-GO_MDD-Unnamed_401
Caption: top of the list by performing an incremental enrichment analysis (Methods, see Supplementary Data 4–**5**)  Supplementary Data 5 Gene ontologies of brain disorder risk genes based on cMAGMA
Genes (5): BCL2L1, CNP, PDE12, PDE2A, SPRED1

Column: NIHMS1554664-supplement-Sup_DataSet_5.xlsx-GO_MDD-Unnamed_402
Caption: top of the list by performing an incremental enrichment analysis (Methods, see Supplementary Data 4–**5**)  Supplementary Data 5 Gene ontologies of brain disorder risk genes based on cMAGMA
Genes (5): AVPR1A, DHX36, LYRM7, RPL4, SLC25A33

Column: NIHMS1554664-supplement-Sup_DataSet_5.xlsx-GO_MDD-Unnamed_403
Caption: top of the list by performing an incremental enrichment analysis (Methods, see Supplementary Data 4–**5**)  Supplementary Data 5 Gene ontologies of brain disorder risk genes based on cMAGMA
Genes (5): ANGEL2, BAG5, HYKK, LSM1, P2RY6

Column: NIHMS1554664-supplement-Sup_DataSet_5.xlsx-GO_MDD-Unnamed_404
Caption: top of the list by performing an incremental enrichment analysis (Methods, see Supplementary Data 4–**5**)  Supplementary Data 5 Gene ontologies of brain disorder risk genes based on cMAGMA
Genes (5): CIDEA, FRS2, LRRK2, PTEN, RPL15

Column: NIHMS1554664-supplement-Sup_DataSet_5.xlsx-GO_MDD-Unnamed_405
Caption: top of the list by performing an incremental enrichment analysis (Methods, see Supplementary Data 4–**5**)  Supplementary Data 5 Gene ontologies of brain disorder risk genes based on cMAGMA
Genes (5): MAPK7, PDE12, PRNP, RPLP2, TDRD7

Column: NIHMS1554664-supplement-Sup_DataSet_5.xlsx-GO_MDD-Unnamed_406
Caption: top of the list by performing an incremental enrichment analysis (Methods, see Supplementary Data 4–**5**)  Supplementary Data 5 Gene ontologies of brain disorder risk genes based on cMAGMA
Genes (5): ACADSB, DHX36, HNRNPA0, KLF11, PRKCB

Column: NIHMS1554664-supplement-Sup_DataSet_5.xlsx-GO_MDD-Unnamed_407
Caption: top of the list by performing an incremental enrichment analysis (Methods, see Supplementary Data 4–**5**)  Supplementary Data 5 Gene ontologies of brain disorder risk genes based on cMAGMA
Genes (5): LONP1, LSM1, PLK1, PRL, RPS27

Column: NIHMS1554664-supplement-Sup_DataSet_5.xlsx-GO_MDD-Unnamed_408
Caption: top of the list by performing an incremental enrichment analysis (Methods, see Supplementary Data 4–**5**)  Supplementary Data 5 Gene ontologies of brain disorder risk genes based on cMAGMA
Genes (5): CEBPB, CIDEA, GOLGA2, THEM5, ZC3H12D

Column: NIHMS1554664-supplement-Sup_DataSet_5.xlsx-GO_MDD-Unnamed_409
Caption: top of the list by performing an incremental enrichment analysis (Methods, see Supplementary Data 4–**5**)  Supplementary Data 5 Gene ontologies of brain disorder risk genes based on cMAGMA
Genes (5): ERN1, GPRC5B, PDE3A, RPLP2, SDHAF3

Column: NIHMS1554664-supplement-Sup_DataSet_5.xlsx-GO_MDD-Unnamed_410
Caption: top of the list by performing an incremental enrichment analysis (Methods, see Supplementary Data 4–**5**)  Supplementary Data 5 Gene ontologies of brain disorder risk genes based on cMAGMA
Genes (5): CRK, HNRNPA0, MRPL21, RELA, ZHX2

Column: NIHMS1554664-supplement-Sup_DataSet_5.xlsx-GO_MDD-Unnamed_411
Caption: top of the list by performing an incremental enrichment analysis (Methods, see Supplementary Data 4–**5**)  Supplementary Data 5 Gene ontologies of brain disorder risk genes based on cMAGMA
Genes (5): ESRRA, EXOSC4, NOD2, OGDHL, RPS27

Column: NIHMS1554664-supplement-Sup_DataSet_5.xlsx-GO_MDD-Unnamed_412
Caption: top of the list by performing an incremental enrichment analysis (Methods, see Supplementary Data 4–**5**)  Supplementary Data 5 Gene ontologies of brain disorder risk genes based on cMAGMA
Genes (5): ADCY5, CDK12, GSTK1, SAMD4B, ZC3H12D

Column: NIHMS1554664-supplement-Sup_DataSet_5.xlsx-GO_MDD-Unnamed_413
Caption: top of the list by performing an incremental enrichment analysis (Methods, see Supplementary Data 4–**5**)  Supplementary Data 5 Gene ontologies of brain disorder risk genes based on cMAGMA
Genes (5): BCO2, EDC3, ERN1, RAB8A, SMARCC1

Column: NIHMS1554664-supplement-Sup_DataSet_5.xlsx-GO_MDD-Unnamed_414
Caption: top of the list by performing an incremental enrichment analysis (Methods, see Supplementary Data 4–**5**)  Supplementary Data 5 Gene ontologies of brain disorder risk genes based on cMAGMA
Genes (5): ATAD3A, CACNB3, DCTPP1, STAT5B, ZHX2

Column: NIHMS1554664-supplement-Sup_DataSet_5.xlsx-GO_MDD-Unnamed_415
Caption: top of the list by performing an incremental enrichment analysis (Methods, see Supplementary Data 4–**5**)  Supplementary Data 5 Gene ontologies of brain disorder risk genes based on cMAGMA
Genes (5): EEF2, EXOSC4, JUP, MEIOC, MRPL42

Column: NIHMS1554664-supplement-Sup_DataSet_5.xlsx-GO_MDD-Unnamed_416
Caption: top of the list by performing an incremental enrichment analysis (Methods, see Supplementary Data 4–**5**)  Supplementary Data 5 Gene ontologies of brain disorder risk genes based on cMAGMA
Genes (5): ADCY6, CTNNB1, HIBCH, NPM1, SAMD4B

Column: NIHMS1554664-supplement-Sup_DataSet_5.xlsx-GO_MDD-Unnamed_417
Caption: top of the list by performing an incremental enrichment analysis (Methods, see Supplementary Data 4–**5**)  Supplementary Data 5 Gene ontologies of brain disorder risk genes based on cMAGMA
Genes (5): DHTKD1, EDC3, LEP, MAP4K2, OXCT2

Column: NIHMS1554664-supplement-Sup_DataSet_5.xlsx-GO_MDD-Unnamed_418
Caption: top of the list by performing an incremental enrichment analysis (Methods, see Supplementary Data 4–**5**)  Supplementary Data 5 Gene ontologies of brain disorder risk genes based on cMAGMA
Genes (5): DCTPP1, MEX3D, MRPL38, PTPN2, SACK1B

Column: NIHMS1554664-supplement-Sup_DataSet_5.xlsx-GO_MDD-Unnamed_419
Caption: top of the list by performing an incremental enrichment analysis (Methods, see Supplementary Data 4–**5**)  Supplementary Data 5 Gene ontologies of brain disorder risk genes based on cMAGMA
Genes (5): MEIOC, MLKL, MRPL53, PRKAG1, UCP2

Column: NIHMS1554664-supplement-Sup_DataSet_5.xlsx-GO_MDD-Unnamed_420
Caption: top of the list by performing an incremental enrichment analysis (Methods, see Supplementary Data 4–**5**)  Supplementary Data 5 Gene ontologies of brain disorder risk genes based on cMAGMA
Genes (5): CAVIN2, NPM1, P2RY2, RPS17, SDHAF1

Column: NIHMS1554664-supplement-Sup_DataSet_5.xlsx-GO_MDD-Unnamed_421
Caption: top of the list by performing an incremental enrichment analysis (Methods, see Supplementary Data 4–**5**)  Supplementary Data 5 Gene ontologies of brain disorder risk genes based on cMAGMA
Genes (5): BAIAP2, DHTKD1, FNTA, NT5M, RPL35A

Column: NIHMS1554664-supplement-Sup_DataSet_5.xlsx-GO_MDD-Unnamed_422
Caption: top of the list by performing an incremental enrichment analysis (Methods, see Supplementary Data 4–**5**)  Supplementary Data 5 Gene ontologies of brain disorder risk genes based on cMAGMA
Genes (5): ADAM9, ARL2, CNOT10, FOXC2, MEX3D

Column: NIHMS1554664-supplement-Sup_DataSet_5.xlsx-GO_MDD-Unnamed_423
Caption: top of the list by performing an incremental enrichment analysis (Methods, see Supplementary Data 4–**5**)  Supplementary Data 5 Gene ontologies of brain disorder risk genes based on cMAGMA
Genes (5): AFMID, PRKAG1, SHMT1, TNIP2, VDAC1

Column: NIHMS1554664-supplement-Sup_DataSet_5.xlsx-GO_MDD-Unnamed_424
Caption: top of the list by performing an incremental enrichment analysis (Methods, see Supplementary Data 4–**5**)  Supplementary Data 5 Gene ontologies of brain disorder risk genes based on cMAGMA
Genes (5): NDUFS3, RPS17, SLC38A9, TRIM49, URAD

Column: NIHMS1554664-supplement-Sup_DataSet_5.xlsx-GO_MDD-Unnamed_425
Caption: top of the list by performing an incremental enrichment analysis (Methods, see Supplementary Data 4–**5**)  Supplementary Data 5 Gene ontologies of brain disorder risk genes based on cMAGMA
Genes (5): GRM5, NAXD, RPL35A, TENT5C, TRIM72

Column: NIHMS1554664-supplement-Sup_DataSet_5.xlsx-GO_MDD-Unnamed_426
Caption: top of the list by performing an incremental enrichment analysis (Methods, see Supplementary Data 4–**5**)  Supplementary Data 5 Gene ontologies of brain disorder risk genes based on cMAGMA
Genes (5): CNOT10, IRS1, MRPL23, UMODL1, UPP1

Column: NIHMS1554664-supplement-Sup_DataSet_5.xlsx-GO_MDD-Unnamed_427
Caption: top of the list by performing an incremental enrichment analysis (Methods, see Supplementary Data 4–**5**)  Supplementary Data 5 Gene ontologies of brain disorder risk genes based on cMAGMA
Genes (5): AFMID, AGTRAP, FOXL2, LYRM4, RGS14

Column: NIHMS1554664-supplement-Sup_DataSet_5.xlsx-GO_MDD-Unnamed_428
Caption: top of the list by performing an incremental enrichment analysis (Methods, see Supplementary Data 4–**5**)  Supplementary Data 5 Gene ontologies of brain disorder risk genes based on cMAGMA
Genes (5): ACSM4, AP3S1, PKP3, PTK2, URAD
